Paper: PMC2829498
Source: Rummagene, which extracts columns of genes from supplementary tables. Genes are given as human symbols even where the study used another organism, and not in the table's order.

Column: 1471-2407-10-37.nxml--Gene
Caption: FFPE blocks and corresponding clinical data of 437 Swiss participants of the trial BIG **1**  Gene Identifications, Categories and Score affiliationsGUSBRPLP0UBBARERBB4ESR1FOXA1GATA3MAPTMYBXBP1BCL2GREB1PGRRAB31RBBP8SERPINA3SCUBE2ERBB2GRB7CCNB2CCNE2CDC2CENPFKIF20AMKI67ORC6LPRC1SPAG5TOP2AAURKABIRC5CCNB1MYBL2
Genes (33): CCNB2 MKI67 RBBP8 BCL2 MYBL2 GRB7 GUSB PRC1 UBB SCUBE2 XBP1 KIF20A RAB31 PGR AURKA ERBB4 GREB1 FOXA1 GATA3 AR MAPT BIRC5 MYB TOP2A RPLP0 ERBB2 CENPF ORC6 SPAG5 ESR1 CCNE2 CCNB1 SERPINA3
